Paper: PMC4846009
Source: Rummagene, which extracts columns of genes from supplementary tables. Genes are given as human symbols even where the study used another organism, and not in the table's order.

Column: pone.0153882.s004.xlsx-Sheet1-Table_S4_The_importance_of_interactors_in_HCV-HCC_network; pone.0153882.s003.xlsx-Sheet1-Unnamed_1
Caption: Our predictions indicate the importance of each node in the network (**S4 Table**)  The importance of interactors in HCV-HCC network.(XLSX)  Click here for additional data file
Genes (110): JAK2, VCAN, CREBBP, SMAD3, TGFBR1, HNRNPK, FHL2, PKM, PTMA, SSB, OBSCN, ZNF281, GAB1, CDK2, GRB2, NUP214, EEF1A1, CDK6, CCNH, PKNOX1, NOTCH1, KIAA1549, HSPA5, FAS, JUN, GSK3B, BCL6, RAF1, ERC1, TP53, STAT3, SFRP4, RASAL2, JAK1, FBLN1, CCN2, TNF, GRN, CASP8, HCK, CDKN1A, TACSTD2, MCL1, DDX5, CSNK2A1, TRIP11, SEPTIN6, DICER1, BIN1, SCARB1, AXIN1, BCL2A1, RABEP1, NPM1, LYN, SYNE1, TRIO, SORBS2, EIF2AK2, FN1, ZMYM2, PIK3R1, FES, CTSB, LTBR, TRIM27, RSF1, MAPK7, NDRG1, EIF4A2, HSP90AA1, SMYD3, RAB5A, SP110, TP53BP2, TP73, PTPA, MVP, ASXL1, TSPOAP1, PPP1R13L, PFN1, SYNPO2, EP300, CFP, TNFRSF1A, PITX1, MAPK12, LDB1, CDK1, SDCCAG8, ARNT, YWHAE, PML, THBS1, SETD2, ELAC2, ITGB4, JAG2, CADPS2, MYD88, LCK, FYN, PDE4DIP, AFDN, B2M, BAX, PICK1, SRC, AKT1

Column: pone.0153882.s002.xlsx-Sheet1-Table_S2_Human-human_interactors_in_HCV-human_network
Caption: protein name or alias. Finally, we collect 176 non-redundant PPIs in the human interactome (**S2 Table**)  Human-human interactors in HCV-human network.(XLSX)  Click here for additional data file
Genes (30): TRIM23, APOB, FMNL1, CCNH, PARP4, CASP8, SERPINC1, CANX, AZGP1, APOA1, AEBP1, ACLY, CAMLG, ACP1, APOE, ACTN1, B2M, BAX, SERPING1, ACTN2, BIN1, CALR, FAS, AKT1, BCL6, ARNT, APOA2, AGT, C1QBP, BCL2A1

Column: pone.0153882.s002.xlsx-Sheet1-Unnamed_1
Caption: protein name or alias. Finally, we collect 176 non-redundant PPIs in the human interactome (**S2 Table**)  Human-human interactors in HCV-human network.(XLSX)  Click here for additional data file
Genes (109): STRBP, FBF1, ACTN2, CASP8, SNX4, PRMT1, SORBS3, RAF1, UBQLN1, GRB2, TP73, APOA2, PSME3, CSNK2A1, HLA-E, JUN, GSK3A, PIK3R1, SRRT, YWHAB, EIF2AK3, LRRC7, HLA-A, TF, YWHAE, FADD, THBS1, HSPA5, SERPINF2, NOTCH1, NPM1, MCL1, TRIP11, TBP, EIF2AK2, VWF, APOB, FN1, HSP90AA1, SSX2IP, EIF4ENIF1, SRC, PPIB, PSMB4, TAF1, LCK, SMAD3, PDPK1, GOLGA2, FYN, PML, NEFM, KRT18, PFDN5, MBP, NUCLEOLIN, SCARB1, FBN1, CDK2, STAT1, TRAF3IP3, ARFIP2, FBLN1, DDX5, BCL2A1, CTSB, IKBKE, SYNPO2, SDC2, GSK3B, CSNK2B, PITX1, NR4A1, PRKACA, ITGB1, CDKN1A, ASXL1, TNFRSF1A, KHDRBS1, YY1, TRAF2, TP53, PTPA, AHNAK, TRADD, ARHGAP32, PFN1, CALR, TNF, CD81, CHUK, CANX, ARHGEF6, CSK, HSPD1, GAB1, YWHAZ, MVP, VIM, EP300, PKN2, SORBS2, SMURF2, PDLIM5, FLAD1, GAPDH, CREBBP, TRIM27, NDRG1

Column: pone.0153882.s001.xlsx-Sheet1-Unnamed_1
Caption: 455 unique interactors participating in 524 HCV-human interactions were identified for 11 HCV proteins (**S1 Table**)  All interactors of HCV proteins.(XLSX)  Click here for additional data file
Genes (452): SP110, VPS52, YWHAB, GNB2, FIGNL1, APOA2, ZNF646, CHPF, PDPK1, MAPK7, PLEKHG4, DES, PPARA, CASP8, FES, DCAF6, SRCAP, FBLN5, SORBS3, NELL2, ARNT, DDX3X, ACTN1, LAMC3, TRIO, ARFIP2, PSMA6, ABITRAM, ACY3, RAI14, AGRN, ZNF281, BEND7, TUT1, CEP57, CD68, GFAP, PFDN5, HOMER3, FAS, NOTCH1, PPP1R13L, FUNDC2, B2M, AGT, TP53BP2, HSPD1, VWF, FBN1, CBY1, PLSCR1, NUCLEOLIN, CEP85, H4C16, GLYR1, SLIT3, ST3GAL1, PMVK, MBP, TICAM1, PTMA, PTBP2, UBQLN4, INO80E, MT-CO2, ITGAL, FBN3, C1orf94, SDCCAG8, DDX3Y, MGP, PML, LYN, EEF1A1, CCHCR1, PSMB4, ITGB4, TAF9, NDRG1, TRIP11, BEND5, PKNOX1, THAP1, TLR2, ZNF410, LZTS2, PTPRN2, CFAP100, CEP63, GLRX3, ERC1, CTSB, TP53, RASAL2, MAVS, SLIT1, MMRN2, SEPTIN10, TGFBR1, HIVEP2, PFDN2, ITGB1, SSR4, MAGED1, SLC22A7, TRIM23, JUN, AXIN1, BIN1, GRB2, PARVG, TATDN1, KIF7, SRPX2, VCAN, CCDC86, MT-CO3, NFE2, DPP7, MS4A6A, PKN2, RPL18A, LRRCC1, NUP62, EFEMP2, EGFL7, EP300, IKBKE, UBQLN1, IPO4, GPS2, ARHGEF6, MVP, RSPH3, VAPB, ZCCHC7, FGG, TRADD, KRT8, ARHGEF28, LRRTM1, HSPA5, FXYD6, NID2, L3MBTL3, NEXMIF, LAMA5, MLXIP, NDC80, SDC2, SIAH1, TNXB, GON4L, GAPDH, CHUK, SRRT, GAB1, EIF2AK2, ZHX3, DNAJA3, PFN1, NPM1, DOCK7, SMYD3, TAF11, ARAP1, CORO1B, TTC4, HNRNPA1, FBLN1, PDE4DIP, NCAN, GBP2, CAMLG, XRN2, MCL1, PSMB8, RBP4, ACTN2, HLA-A, SSX2IP, SERTAD1, KRT19, BCAN, PTPA, LTBR, FAM135A, USP19, DICER1, NUCB1, C7, FAM120B, RSF1, BCAR1, SETD2, PIK3CB, TNFRSF1A, PI4KA, SHFL, STAT3, TRIM27, HAO1, UBA3, DPF1, PICK1, CDKN1A, BCL2A1, SPON1, SNX4, COL4A2, CDK2, MPDU1, APOA1, TRIOBP, SFRP4, SESTD1, CSK, STRBP, FRS3, CD81, SERPING1, PKM, TSPOAP1, VTN, SPOCK3, TF, CEP68, HLA-E, ATF6, HOXD8, NAP1L1, ZG16, MEGF6, TMF1, CENPC, GSK3B, LIMS2, CSNK2A1, VPS35, RNF31, YY1AP1, OBSCN, FRMPD4, CCDC66, FYN, LMNB1, KIF17, JAK1, LPXN, TASOR2, NELL1, CIDEB, GIN1, SMURF2, TAF1, CEP152, BAX, CALR, CFL1, FUCA2, KIAA1549, YY1, IGLL1, HNRNPK, PRMT5, CLEC4M, EIF4A2, PCYT2, PARP4, RIPOR1, RTN3, AHSA1, CDK1, EIF1, MSANTD3, VAPA, CELSR2, IRF3, ATF6B, ARFIP1, NAP1L2, SBF1, NEFL, SERPINC1, NID1, CEP192, CRABP1, CD209, PPP4R3B, NEFM, CD5L, ELAC2, PRRC1, RUSC2, SMAD3, GSK3A, RRBP1, YWHAE, HCK, CEP120, ZZZ3, FHL2, CADPS, BCKDK, AZGP1, CCNH, SERPINF2, CCN2, POU3F2, CEP250, FBLN2, HSP90AA1, RXRA, PRKACA, MORF4L1, PRM1, SLIT2, STAB1, PNPLA8, SORBS2, CADPS2, RAF1, SF3B2, SEPTIN6, DDX5, FADD, KHDRBS1, CREBBP, THBS1, FBF1, CINP, STAT1, NUP214, NDUFV3, ARHGAP32, SLF2, ZMYM2, ALG13, C1QBP, FMNL1, TRAF3IP3, PITX1, ZBTB1, ROGDI, TBP, TUBB4B, TRAF2, RAB14, CANX, EFEMP1, AFDN, TMEM63B, SRC, YWHAZ, ACP1, CDK6, ANKRD28, ANKRD12, TBC1D20, MOB1A, SNRPD1, TNF, APOE, LAMB2, KRT18, UBASH3A, CFP, AEBP1, SLC31A2, OS9, FBXL2, MEGF8, USHBP1, LTF, SYNE1, TGFB1I1, PDLIM5, LCK, MT2A, CDC23, EIF4ENIF1, MORC4, TSN, SCARB1, VPS9D1, UXT, MYD88, JAG2, PSMB9, FKBP8, NR4A1, DLAT, RCN3, RAB5A, TACSTD2, LTBP4, FBXL20, PRMT1, EIF2AK3, PIK3R1, KANSL2, FKBP7, SSB, SHARPIN, TXNDC11, ACLY, AHNAK, FN1, XAB2, KPNA1, CREB3, RBM4, H2BC26, DEAF1, ZNF83, FLAD1, TBK1, PSME3, JAK2, GAA, FTH1, GRN, CSNK2B, LDB1, IPO5, PCNX4, BCL6, ISLR, HACD3, LRRC7, SPICE1, VIM, INF2, RABEP1, TP73, TBC1D2B, TMSB4X, SECISBP2, MAPK12, SVEP1, PABPN1, ASXL1, PAK4, SYNPO2, OAS1, APOB, CALCOCO2, TBXAS1, AKT1, PPIB, RINT1, GOLGA2
